Source: Rummagene, which extracts columns of genes from supplementary tables. Genes are given as human symbols even where the study used another organism, and not in the table's order.

Genes (5): C2, C3, C4A, C5, C6
Column: v1.xml-Table_1_A-Unnamed_0

Paper: PMC3744868
